Gene lists read by software from the paper's tables and supplementary files (Rummagene). Names were converted to human gene symbols, whatever the organism studied; row order is not kept.

Genes (206): AASDHPPT ADD3 ADSS2 AFAP1 AGTRAP AHNAK2 AK1 AKAP12 AKR1C1 AMPD2 ANKRD13A ANPEP ANTXR1 APEH APOBEC3C ARHGAP1 ARPC1A ASL ATL3 ATP2B1 ATP6V1C1 BCAT1 BPNT1 CAMK2D CAP2 CAPZA2 CBS CCDC80 CCS CD9 CDH13 CDK2 CDKN1A CFL2 CHMP3 CHORDC1 CLIC4 COA3 COL3A1 COL5A1 COPS4 CORO1C CRIP2 CRTAP CRYAB CRYZ CSRP1 CTSL DEK DHCR24 DNAJB11 DR1 DYNC1H1 DYNC1LI1 EGFR ELN ENG EPB41L3 EPS8 EPS8L2 ERLIN2 ERP44 ESYT2 EXOC8 EZR FAM107B FAP FBLN2 FERMT2 FGF2 FHL1 FKBP11 FKBP9 FLII G6PD GAS6 GFUS GGCX GLIPR2 GLS GLTP GNAI3 GRB2 GUK1 HAT1 HERC4 HEXB HINT1 HNRNPD HPCAL1 HSP90AA1 HSP90AB1 HSPA5 HTRA1 IARS1 IGF2R IGFBP3 IGFBP7 IRGQ ISLR ITGAV KRT18 LARS1 LGALS3 LGMN LMCD1 LMO7 LRPAP1 LRRC15 LRRFIP2 MALL MAP3K20 MAPK3 MOXD1 MPRIP MYO1D NASP NECTIN3 NEDD4 NEFM NES NEXN NHERF2 NNMT NONO P3H1 P4HA2 P4HB PARVA PDE5A PDIA5 PDLIM1 PDLIM5 PGAM1 PGRMC2 PHGDH PIP4K2A PITRM1 PKM PLOD2 PNP PNPLA6 PODXL POLR2L PPFIBP1 PPIB PPP6C PRCP PRPS1 PRPSAP2 PTGIS PTMA QPRT RAB10 RAB6A RALB RANGAP1 RASA1 RBMS2 RDH10 RDH14 RDX RECK RHOG RPS6KA3 RSU1 RTN4 SEPTIN9 SH3BP4 SH3GL1 SLC1A4 SLC25A24 SLC7A1 SLC9A1 SMAD3 SMURF2 SNX18 SNX3 SNX9 SPATS2L SPCS1 SRM SRPRB STING1 STX7 STX8 SYNPO TCIRG1 TGFBI TMEM167A TNC TNS1 TPBG TUBA1B TUBA1C TXLNA TXNDC5 UBE2H UGP2 UNC45A VCL WARS1 WNT5A YARS1 ZC3H7B ZC3HAV1
Column: 12015_2025_10926_MOESM2_ESM.xlsx-significant-Gene_names

Genes (94): AFAP1 AGTRAP AHNAK2 AK1 AKAP12 AKR1C1 ANKRD13A ANPEP ANTXR1 APOBEC3C ATP2B1 BCAT1 CAP2 CBS CCDC80 CCS CD9 CDH13 CDK2 CDKN1A COA3 COL3A1 COL5A1 CRIP2 CRYAB DHCR24 DR1 EGFR ENG EPS8 EZR FAM107B FAP FBLN2 FGF2 FHL1 FKBP11 FKBP9 GAS6 GGCX GLS GLTP GNAI3 HAT1 HERC4 HEXB HPCAL1 HTRA1 IGFBP7 IRGQ ISLR ITGAV LGALS3 LGMN MAP3K20 MYO1D NASP NECTIN3 NEFM NES NEXN NHERF2 NNMT PDE5A PDIA5 PDLIM1 PDLIM5 PHGDH PIP4K2A PRPS1 PTGIS PTMA QPRT RANGAP1 RASA1 RDH10 RECK SLC1A4 SLC9A1 SMAD3 SMURF2 SNX18 SNX9 SPATS2L STX8 SYNPO TGFBI TNC TNS1 TPBG UBE2H WARS1 WNT5A ZC3H7B
Column: 12015_2025_10926_MOESM2_ESM.xlsx-selected-Gene_names

Paper: PMC12408728
